Source: Rummagene, which extracts columns of genes from supplementary tables. Genes are given as human symbols even where the study used another organism, and not in the table's order.

Genes (69): ARHGAP40, ARMC5, ASXL1, C19orf12, C20orf173, C2orf78, CAST, CDH8, CENPP, CEP250, CFH, CHGA, CNTD1, COA3, CYP1A2, CYP2C19, D2HGDH, DCLRE1A, DICER1, DNAH6, ECE2, FBXW12, FOXN3, GLRA1, GP1BB, GPAM, GZMB, IL1RAPL2, IQGAP1, ITPK1, ITPRID1, KMT2A, LRCH1, MAGEA8, MAP4K4, MT-ND4L, MTG1, MYH11, MYO6, NAIP, NHLRC2, OR6B1, OR7E24, OR8H1, OSBPL9, OVCH1, P3H2, PALD1, PAOX, PAPOLB, PTCH1, RADIL, RCOR2, RYR2, SEL1L3, SH2D2A, SHB, SLC34A1, STRN3, TMEM267, TMX1, TP73, TRPM6, TSHZ2, TTN, WNK4, ZNF184, ZNF205, ZNF574
Column: oncotarget-09-8334-s004.xlsx-Suplementary_table_3-Unnamed_18
Caption: as determined with the methods applied. Supplementary Table 2 contains the non-synonymous coding and **Supplementary Table 3**

Genes (22): ASXL1, C2orf78, CFH, CHGA, CYP1A2, CYP2C19, DCLRE1A, DICER1, MAGEA8, MAP4K4, MT-ND4L, OR6B1, OR7E24, OR8H1, OSBPL9, P3H2, PALD1, PTCH1, SH2D2A, TMX1, TP73, ZNF574
Column: oncotarget-09-8334-s003.xlsx-supplementary_table_2-Unnamed_18
Caption: did not accumulate additional events during tumor development as determined with the methods applied. **Supplementary Table 2**

Paper: PMC5823580
